Source: Rummagene, which extracts columns of genes from supplementary tables. Genes are given as human symbols even where the study used another organism, and not in the table's order.

Genes (11): ADGRG2 CSNK2A1 CYP17A1 ERLIN1 HABP4 ICA1 IDNK PI4KA SAMD14 SEC23B SV2A
Column: ncomms11173-s3.xlsx-Suppl_Table2_customGeneSets_gmt-Unnamed_422
Caption: Supplementary Data 2Brain disorders gene sets and genes. Differentially expressed gene lists were mined from the indicated publication or PubMed identifier (PMID)

Genes (11): ATP2C1 BIRC5 DLX1 EPGN GPR65 OPA1 OR4A15 PHF11 PHOSPHO1 SNX18 TENT2
Column: ncomms11173-s3.xlsx-Suppl_Table2_customGeneSets_gmt-Unnamed_423
Caption: Supplementary Data 2Brain disorders gene sets and genes. Differentially expressed gene lists were mined from the indicated publication or PubMed identifier (PMID)

Genes (11): CHST8 CSF2RB DCK EIF2B2 GPRC5B KCNQ4 MRPL1 PPP5C SUPT4H1 TNFRSF10B VSNL1
Column: ncomms11173-s3.xlsx-Suppl_Table2_customGeneSets_gmt-Unnamed_424
Caption: Supplementary Data 2Brain disorders gene sets and genes. Differentially expressed gene lists were mined from the indicated publication or PubMed identifier (PMID)

Genes (11): CORO2A CRLS1 GPX3 HMCES MAP3K2 SFTPA1 SLC24A3 SMOC1 STAC2 TEK TYROBP
Column: ncomms11173-s3.xlsx-Suppl_Table2_customGeneSets_gmt-Unnamed_425
Caption: Supplementary Data 2Brain disorders gene sets and genes. Differentially expressed gene lists were mined from the indicated publication or PubMed identifier (PMID)

Genes (11): ATP6V1G2 FSCN3 GP9 GRB10 IL4I1 MAGEE1 MAP1B NUP62 SFXN1 SLC38A7 TRIM22
Column: ncomms11173-s3.xlsx-Suppl_Table2_customGeneSets_gmt-Unnamed_426
Caption: Supplementary Data 2Brain disorders gene sets and genes. Differentially expressed gene lists were mined from the indicated publication or PubMed identifier (PMID)

Genes (11): AP4S1 CD53 DUS1L GRM6 GUCY1A1 KRT1 OXR1 PRDX3 RASD1 SLITRK4 ST3GAL3
Column: ncomms11173-s3.xlsx-Suppl_Table2_customGeneSets_gmt-Unnamed_427
Caption: Supplementary Data 2Brain disorders gene sets and genes. Differentially expressed gene lists were mined from the indicated publication or PubMed identifier (PMID)

Genes (9): DYNLL1 GNG2 GSK3B HGD IDH3A KCNJ8 PPIG PRRT3 RGS4
Column: ncomms11173-s3.xlsx-Suppl_Table2_customGeneSets_gmt-Unnamed_428
Caption: Supplementary Data 2Brain disorders gene sets and genes. Differentially expressed gene lists were mined from the indicated publication or PubMed identifier (PMID)

Genes (11): CCK DEPP1 DNPEP GAL3ST3 GSTM4 H2AC6 HOXC5 SLC25A12 TRMT9B TTYH1 ZSWIM1
Column: ncomms11173-s3.xlsx-Suppl_Table2_customGeneSets_gmt-Unnamed_429
Caption: Supplementary Data 2Brain disorders gene sets and genes. Differentially expressed gene lists were mined from the indicated publication or PubMed identifier (PMID)

Genes (11): CCDC85A CYP2D6 EXOC8 FBXW5 GSTM5 MLH3 NRBP1 NUDCD2 STEAP2 TWF2 ZNF766
Column: ncomms11173-s3.xlsx-Suppl_Table2_customGeneSets_gmt-Unnamed_430
Caption: Supplementary Data 2Brain disorders gene sets and genes. Differentially expressed gene lists were mined from the indicated publication or PubMed identifier (PMID)

Genes (11): ATP6V1H DNAI7 ENPP6 FLNA GSTT2 HCN2 IVD KDM2A NTSR1 OR8A1 TOMM7
Column: ncomms11173-s3.xlsx-Suppl_Table2_customGeneSets_gmt-Unnamed_431
Caption: Supplementary Data 2Brain disorders gene sets and genes. Differentially expressed gene lists were mined from the indicated publication or PubMed identifier (PMID)

Genes (11): AP2M1 C9 COPS7A DLG3 ELL2 FAM216A GTF2H1 NSG1 RGL2 SLC4A2 STC1
Column: ncomms11173-s3.xlsx-Suppl_Table2_customGeneSets_gmt-Unnamed_432
Caption: Supplementary Data 2Brain disorders gene sets and genes. Differentially expressed gene lists were mined from the indicated publication or PubMed identifier (PMID)

Genes (10): ACOT4 CKMT1A GTF2H3 KLC2 KLF12 MRPL40 NAA38 SERTM1 SLC4A1AP SYNJ2
Column: ncomms11173-s3.xlsx-Suppl_Table2_customGeneSets_gmt-Unnamed_433
Caption: Supplementary Data 2Brain disorders gene sets and genes. Differentially expressed gene lists were mined from the indicated publication or PubMed identifier (PMID)

Genes (11): ABHD6 BSN BTRC ECM1 FABP5 GTF2I KMT5C NDC1 OR9G1 SYT16 TRADD
Column: ncomms11173-s3.xlsx-Suppl_Table2_customGeneSets_gmt-Unnamed_434
Caption: Supplementary Data 2Brain disorders gene sets and genes. Differentially expressed gene lists were mined from the indicated publication or PubMed identifier (PMID)

Genes (11): ADGRB3 APBA3 CD99L2 COL6A1 FOXP1 GBA2 GTF3C1 GUCA1A HOXC13 MAPK8IP2 SGSM3
Column: ncomms11173-s3.xlsx-Suppl_Table2_customGeneSets_gmt-Unnamed_435
Caption: Supplementary Data 2Brain disorders gene sets and genes. Differentially expressed gene lists were mined from the indicated publication or PubMed identifier (PMID)

Genes (11): AFTPH ANKRD54 CXCL13 GTF3C2 LRCH4 LRRC23 RNF41 ST13 SYT4 TP53I3 VMP1
Column: ncomms11173-s3.xlsx-Suppl_Table2_customGeneSets_gmt-Unnamed_436
Caption: Supplementary Data 2Brain disorders gene sets and genes. Differentially expressed gene lists were mined from the indicated publication or PubMed identifier (PMID)

Genes (9): ANKZF1 GTSE1 HAND1 MFSD6 PLSCR2 PTS SPESP1 ST3GAL6 USP29
Column: ncomms11173-s3.xlsx-Suppl_Table2_customGeneSets_gmt-Unnamed_437
Caption: Supplementary Data 2Brain disorders gene sets and genes. Differentially expressed gene lists were mined from the indicated publication or PubMed identifier (PMID)

Genes (11): BAG3 CHRNB1 EIF2B4 GLCE GPR155 GUSB OR4C12 PHKB SCN3B SYT12 TUBG2
Column: ncomms11173-s3.xlsx-Suppl_Table2_customGeneSets_gmt-Unnamed_438
Caption: Supplementary Data 2Brain disorders gene sets and genes. Differentially expressed gene lists were mined from the indicated publication or PubMed identifier (PMID)

Genes (10): CHRNB2 GPR85 GYG2 LARGE1 MARCHF4 RP1L1 SACK1E SPP1 TLCD1 ZNF365
Column: ncomms11173-s3.xlsx-Suppl_Table2_customGeneSets_gmt-Unnamed_439
Caption: Supplementary Data 2Brain disorders gene sets and genes. Differentially expressed gene lists were mined from the indicated publication or PubMed identifier (PMID)

Genes (11): BEND5 FAM167A GOT1 GYPB LDLR MPZL3 NNAT OSBPL5 PELI3 PNPLA6 SHC1
Column: ncomms11173-s3.xlsx-Suppl_Table2_customGeneSets_gmt-Unnamed_440
Caption: Supplementary Data 2Brain disorders gene sets and genes. Differentially expressed gene lists were mined from the indicated publication or PubMed identifier (PMID)

Genes (10): AHSG BAG6 H1-10 HTATIP2 MDH1 POMZP3 RFNG SEPTIN3 THEMIS ZNF839
Column: ncomms11173-s3.xlsx-Suppl_Table2_customGeneSets_gmt-Unnamed_441
Caption: Supplementary Data 2Brain disorders gene sets and genes. Differentially expressed gene lists were mined from the indicated publication or PubMed identifier (PMID)

Genes (11): ASAH2 CTSL H2AJ HOXD11 MCF2L OSBPL10 PNMA2 SH3BGRL2 ST3GAL6 UBALD2 ZBTB24
Column: ncomms11173-s3.xlsx-Suppl_Table2_customGeneSets_gmt-Unnamed_442
Caption: Supplementary Data 2Brain disorders gene sets and genes. Differentially expressed gene lists were mined from the indicated publication or PubMed identifier (PMID)

Genes (10): AKAP11 AP2B1 C8orf44-SGK3 CYP2B6 FIG4 H2AX MTA2 NFRKB RHBDF1 ZSCAN1
Column: ncomms11173-s3.xlsx-Suppl_Table2_customGeneSets_gmt-Unnamed_443
Caption: Supplementary Data 2Brain disorders gene sets and genes. Differentially expressed gene lists were mined from the indicated publication or PubMed identifier (PMID)

Genes (10): DHRS9 FXYD2 H3-3A JPT1 MYCL NDUFAF4 PDCD6 SHD SLC16A6 TESC
Column: ncomms11173-s3.xlsx-Suppl_Table2_customGeneSets_gmt-Unnamed_444
Caption: Supplementary Data 2Brain disorders gene sets and genes. Differentially expressed gene lists were mined from the indicated publication or PubMed identifier (PMID)

Genes (11): DSN1 EPDR1 FBXO25 H3-3B OR51B2 RAB15 SETD1A TMEM70 UBE2K VAT1 VSNL1
Column: ncomms11173-s3.xlsx-Suppl_Table2_customGeneSets_gmt-Unnamed_445
Caption: Supplementary Data 2Brain disorders gene sets and genes. Differentially expressed gene lists were mined from the indicated publication or PubMed identifier (PMID)

Genes (10): CLEC7A DNM2 EMILIN1 HADHA HLA-C HPS3 HSPBP1 LRRC8B NALF1 THBS1
Column: ncomms11173-s3.xlsx-Suppl_Table2_customGeneSets_gmt-Unnamed_446
Caption: Supplementary Data 2Brain disorders gene sets and genes. Differentially expressed gene lists were mined from the indicated publication or PubMed identifier (PMID)

Genes (10): ANK2 CHUK GPCPD1 HAO2 KRTAP13-1 PPM1H RO60 SLC6A6 SMAP2 TRMT5
Column: ncomms11173-s3.xlsx-Suppl_Table2_customGeneSets_gmt-Unnamed_447
Caption: Supplementary Data 2Brain disorders gene sets and genes. Differentially expressed gene lists were mined from the indicated publication or PubMed identifier (PMID)

Genes (9): ATF7 BEX4 DHX36 HBP1 KLF4 OMG PIGG TBXA2R TPM4
Column: ncomms11173-s3.xlsx-Suppl_Table2_customGeneSets_gmt-Unnamed_448
Caption: Supplementary Data 2Brain disorders gene sets and genes. Differentially expressed gene lists were mined from the indicated publication or PubMed identifier (PMID)

Genes (10): HDAC1 IGFBP5 LRP12 MAPKAPK3 RAB9B SGSM1 TNFSF10 TSPAN11 TTF1 TUBB2B
Column: ncomms11173-s3.xlsx-Suppl_Table2_customGeneSets_gmt-Unnamed_449
Caption: Supplementary Data 2Brain disorders gene sets and genes. Differentially expressed gene lists were mined from the indicated publication or PubMed identifier (PMID)

Genes (10): API5 CTSD HDAC4 LBX2 LY6H RABL2B RPS7 TEAD4 TMEM214 TUBD1
Column: ncomms11173-s3.xlsx-Suppl_Table2_customGeneSets_gmt-Unnamed_450
Caption: Supplementary Data 2Brain disorders gene sets and genes. Differentially expressed gene lists were mined from the indicated publication or PubMed identifier (PMID)

Genes (9): ACLY CCDC106 DNAJC6 HDGF PGM2 RHOC RNFT2 SYT4 TIMP1
Column: ncomms11173-s3.xlsx-Suppl_Table2_customGeneSets_gmt-Unnamed_451
Caption: Supplementary Data 2Brain disorders gene sets and genes. Differentially expressed gene lists were mined from the indicated publication or PubMed identifier (PMID)

Genes (6): ETV1 EXOC3 HELZ MAP3K5 RAB9B TXNDC15
Column: ncomms11173-s3.xlsx-Suppl_Table2_customGeneSets_gmt-Unnamed_452
Caption: Supplementary Data 2Brain disorders gene sets and genes. Differentially expressed gene lists were mined from the indicated publication or PubMed identifier (PMID)

Genes (10): CCNO CD8A CNTN1 HEPH MRM2 PANX1 SHBG TALDO1 THSD4 TYK2
Column: ncomms11173-s3.xlsx-Suppl_Table2_customGeneSets_gmt-Unnamed_453
Caption: Supplementary Data 2Brain disorders gene sets and genes. Differentially expressed gene lists were mined from the indicated publication or PubMed identifier (PMID)

Genes (10): EXOC6 HDGFL1 HFE HLA-DQA1 NEDD1 PCCB PRPS1 RASGRP2 SERPINI1 TAF10
Column: ncomms11173-s3.xlsx-Suppl_Table2_customGeneSets_gmt-Unnamed_454
Caption: Supplementary Data 2Brain disorders gene sets and genes. Differentially expressed gene lists were mined from the indicated publication or PubMed identifier (PMID)

Genes (10): CD14 CDK5R1 CSDC2 FNBP1 GPR88 HGF NFKBIA RAB27A TAS2R60 ZDHHC11
Column: ncomms11173-s3.xlsx-Suppl_Table2_customGeneSets_gmt-Unnamed_455
Caption: Supplementary Data 2Brain disorders gene sets and genes. Differentially expressed gene lists were mined from the indicated publication or PubMed identifier (PMID)

Genes (10): ANO2 EDARADD HIPK2 ISG20 NXPH1 RASGRP1 RNF17 SLC2A8 TOMM20 TRAPPC8
Column: ncomms11173-s3.xlsx-Suppl_Table2_customGeneSets_gmt-Unnamed_456
Caption: Supplementary Data 2Brain disorders gene sets and genes. Differentially expressed gene lists were mined from the indicated publication or PubMed identifier (PMID)

Genes (9): ASGR2 DAP DNPEP FBXO3 HAP1 HLA-DPA1 PRDM2 PTPRO R3HDM1
Column: ncomms11173-s3.xlsx-Suppl_Table2_customGeneSets_gmt-Unnamed_457
Caption: Supplementary Data 2Brain disorders gene sets and genes. Differentially expressed gene lists were mined from the indicated publication or PubMed identifier (PMID)

Genes (8): ACKR1 CAMK2D FGF23 HLA-E MAS1L PSD2 PSD3 ZFP36
Column: ncomms11173-s3.xlsx-Suppl_Table2_customGeneSets_gmt-Unnamed_458
Caption: Supplementary Data 2Brain disorders gene sets and genes. Differentially expressed gene lists were mined from the indicated publication or PubMed identifier (PMID)

Genes (7): EFNB3 HLCS OR5M1 PRAF2 TULP3 UBE2I ZNF606
Column: ncomms11173-s3.xlsx-Suppl_Table2_customGeneSets_gmt-Unnamed_459
Caption: Supplementary Data 2Brain disorders gene sets and genes. Differentially expressed gene lists were mined from the indicated publication or PubMed identifier (PMID)

Genes (9): C1QTNF9 CDC5L GMNN HMBS IFT172 LUC7L NME5 RALYL TBC1D9
Column: ncomms11173-s3.xlsx-Suppl_Table2_customGeneSets_gmt-Unnamed_460
Caption: Supplementary Data 2Brain disorders gene sets and genes. Differentially expressed gene lists were mined from the indicated publication or PubMed identifier (PMID)

Genes (9): DLK2 GTSE1 HMG20B LRRC8C PCDHA1 PTBP1 SNX25 SRSF12 SYCE2
Column: ncomms11173-s3.xlsx-Suppl_Table2_customGeneSets_gmt-Unnamed_461
Caption: Supplementary Data 2Brain disorders gene sets and genes. Differentially expressed gene lists were mined from the indicated publication or PubMed identifier (PMID)

Genes (9): AADAC EHMT2 EID2B FTH1 HMGB3 MIGA2 NXPH2 PIM1 SCAI
Column: ncomms11173-s3.xlsx-Suppl_Table2_customGeneSets_gmt-Unnamed_462
Caption: Supplementary Data 2Brain disorders gene sets and genes. Differentially expressed gene lists were mined from the indicated publication or PubMed identifier (PMID)

Genes (9): ATP6V0A2 AURKC DDO HMGCL NSG2 PSMC6 RPTN SLC6A17 WDR7
Column: ncomms11173-s3.xlsx-Suppl_Table2_customGeneSets_gmt-Unnamed_463
Caption: Supplementary Data 2Brain disorders gene sets and genes. Differentially expressed gene lists were mined from the indicated publication or PubMed identifier (PMID)

Genes (9): CAMTA1 ECHDC3 HMGN3 IQGAP1 NKD1 PGPEP1 REST TMEM35A TRAPPC6B
Column: ncomms11173-s3.xlsx-Suppl_Table2_customGeneSets_gmt-Unnamed_464
Caption: Supplementary Data 2Brain disorders gene sets and genes. Differentially expressed gene lists were mined from the indicated publication or PubMed identifier (PMID)

Genes (9): GAD1 GPM6A HMOX1 MNS1 OR10D3 PLAUR SEC13 TMEM268 ZNF248
Column: ncomms11173-s3.xlsx-Suppl_Table2_customGeneSets_gmt-Unnamed_465
Caption: Supplementary Data 2Brain disorders gene sets and genes. Differentially expressed gene lists were mined from the indicated publication or PubMed identifier (PMID)

Genes (6): CDC42EP5 DDHD2 DLL3 LASP1 MATN3 ROBO1
Column: ncomms11173-s3.xlsx-Suppl_Table2_customGeneSets_gmt-Unnamed_466
Caption: Supplementary Data 2Brain disorders gene sets and genes. Differentially expressed gene lists were mined from the indicated publication or PubMed identifier (PMID)

Genes (9): CTXN1 EIF2B2 FOCAD HOXA7 MEP1B PLEKHF2 SLC1A1 SSR3 TNFRSF10B
Column: ncomms11173-s3.xlsx-Suppl_Table2_customGeneSets_gmt-Unnamed_467
Caption: Supplementary Data 2Brain disorders gene sets and genes. Differentially expressed gene lists were mined from the indicated publication or PubMed identifier (PMID)

Genes (9): DIPK2B HLF HOXB5 KEL MBNL2 NIBAN1 PCDH20 RPP25 TTI1
Column: ncomms11173-s3.xlsx-Suppl_Table2_customGeneSets_gmt-Unnamed_468
Caption: Supplementary Data 2Brain disorders gene sets and genes. Differentially expressed gene lists were mined from the indicated publication or PubMed identifier (PMID)

Genes (9): AASDHPPT DHPS DPEP2 GUCA2B GYG1 HOXC4 RBM27 SYT5 UTRN
Column: ncomms11173-s3.xlsx-Suppl_Table2_customGeneSets_gmt-Unnamed_469
Caption: Supplementary Data 2Brain disorders gene sets and genes. Differentially expressed gene lists were mined from the indicated publication or PubMed identifier (PMID)

Genes (9): ABCC8 ANGPTL2 CBLN1 HRH4 LYSMD4 NFATC3 PEX13 SRCAP UBL4B
Column: ncomms11173-s3.xlsx-Suppl_Table2_customGeneSets_gmt-Unnamed_470
Caption: Supplementary Data 2Brain disorders gene sets and genes. Differentially expressed gene lists were mined from the indicated publication or PubMed identifier (PMID)

Genes (8): ESYT3 F11R GLRA2 HES4 HS2ST1 HSPA4 SPON1 TPSAB1
Column: ncomms11173-s3.xlsx-Suppl_Table2_customGeneSets_gmt-Unnamed_471
Caption: Supplementary Data 2Brain disorders gene sets and genes. Differentially expressed gene lists were mined from the indicated publication or PubMed identifier (PMID)

Genes (9): EDN1 GPRASP3 HSBP1 IFNA17 JAK1 PRKCH S100A14 SYP UBE2L6
Column: ncomms11173-s3.xlsx-Suppl_Table2_customGeneSets_gmt-Unnamed_472
Caption: Supplementary Data 2Brain disorders gene sets and genes. Differentially expressed gene lists were mined from the indicated publication or PubMed identifier (PMID)

Genes (9): ARHGAP24 CMTM1 FADS1 HERC3 HSD17B7 KIF17 NOC3L PRR11 REEP1
Column: ncomms11173-s3.xlsx-Suppl_Table2_customGeneSets_gmt-Unnamed_473
Caption: Supplementary Data 2Brain disorders gene sets and genes. Differentially expressed gene lists were mined from the indicated publication or PubMed identifier (PMID)

Genes (9): BASP1 CES2 CTLA4 HSPB2 SLC32A1 SRSF4 TMEM176B TRIM47 TSPYL5
Column: ncomms11173-s3.xlsx-Suppl_Table2_customGeneSets_gmt-Unnamed_474
Caption: Supplementary Data 2Brain disorders gene sets and genes. Differentially expressed gene lists were mined from the indicated publication or PubMed identifier (PMID)

Genes (9): CTBP2 DIPK1B EEF1A2 HSPBAP1 LRRN3 OR8A1 RABL2A SLC8B1 SPSB1
Column: ncomms11173-s3.xlsx-Suppl_Table2_customGeneSets_gmt-Unnamed_475
Caption: Supplementary Data 2Brain disorders gene sets and genes. Differentially expressed gene lists were mined from the indicated publication or PubMed identifier (PMID)

Genes (9): ARL6IP5 GAL HTATIP2 NPL OR10G6 SNTB2 STXBP1 VSTM2L ZBTB7A
Column: ncomms11173-s3.xlsx-Suppl_Table2_customGeneSets_gmt-Unnamed_476
Caption: Supplementary Data 2Brain disorders gene sets and genes. Differentially expressed gene lists were mined from the indicated publication or PubMed identifier (PMID)

Genes (9): ANGPTL2 CMAS ELMOD1 HMGN1 HTN1 KRT71 NFKBIZ PLPP6 VPS36
Column: ncomms11173-s3.xlsx-Suppl_Table2_customGeneSets_gmt-Unnamed_477
Caption: Supplementary Data 2Brain disorders gene sets and genes. Differentially expressed gene lists were mined from the indicated publication or PubMed identifier (PMID)

Genes (9): CD300A EML1 ICAM1 OGFR PPIP5K1 RAD54L SYNGR3 TMEM132A VAMP8
Column: ncomms11173-s3.xlsx-Suppl_Table2_customGeneSets_gmt-Unnamed_478
Caption: Supplementary Data 2Brain disorders gene sets and genes. Differentially expressed gene lists were mined from the indicated publication or PubMed identifier (PMID)

Genes (9): ID3 MACROH2A2 NFATC2 NIF3L1 PLAAT1 PTBP1 ST3GAL4 SUN5 TMEM130
Column: ncomms11173-s3.xlsx-Suppl_Table2_customGeneSets_gmt-Unnamed_479
Caption: Supplementary Data 2Brain disorders gene sets and genes. Differentially expressed gene lists were mined from the indicated publication or PubMed identifier (PMID)

Genes (8): HSD17B6 ID4 LIMS1 NNAT SLC52A1 SST TLNRD1 TNFRSF10B
Column: ncomms11173-s3.xlsx-Suppl_Table2_customGeneSets_gmt-Unnamed_480
Caption: Supplementary Data 2Brain disorders gene sets and genes. Differentially expressed gene lists were mined from the indicated publication or PubMed identifier (PMID)

Genes (8): CALML5 CHODL COPZ2 IDH2 NUCB1 POMT2 RAB37 SMPD3
Column: ncomms11173-s3.xlsx-Suppl_Table2_customGeneSets_gmt-Unnamed_481
Caption: Supplementary Data 2Brain disorders gene sets and genes. Differentially expressed gene lists were mined from the indicated publication or PubMed identifier (PMID)

Genes (9): AQP6 CCKBR CTNS GCLM IDUA LRRC7 NFKB2 RPL3 SLC17A6
Column: ncomms11173-s3.xlsx-Suppl_Table2_customGeneSets_gmt-Unnamed_482
Caption: Supplementary Data 2Brain disorders gene sets and genes. Differentially expressed gene lists were mined from the indicated publication or PubMed identifier (PMID)

Genes (9): EPB41L2 GRIA3 H4C11 IFI16 IGDCC4 MYH7B OR8U1 SV2B TMEM255B
Column: ncomms11173-s3.xlsx-Suppl_Table2_customGeneSets_gmt-Unnamed_483
Caption: Supplementary Data 2Brain disorders gene sets and genes. Differentially expressed gene lists were mined from the indicated publication or PubMed identifier (PMID)

Genes (9): AK3 CACNA1H CMTM2 HERC3 IFITM2 IFNA16 PDGFRA PDLIM2 RHBDL3
Column: ncomms11173-s3.xlsx-Suppl_Table2_customGeneSets_gmt-Unnamed_484
Caption: Supplementary Data 2Brain disorders gene sets and genes. Differentially expressed gene lists were mined from the indicated publication or PubMed identifier (PMID)

Genes (9): ADD2 IFNA16 KATNB1 KLRB1 MAF1 MAL MR1 RORA SYT1
Column: ncomms11173-s3.xlsx-Suppl_Table2_customGeneSets_gmt-Unnamed_485
Caption: Supplementary Data 2Brain disorders gene sets and genes. Differentially expressed gene lists were mined from the indicated publication or PubMed identifier (PMID)

Genes (7): ARHGAP26 HMGCS1 IFNA5 MCL1 RGS20 SEMG1 TUBG1
Column: ncomms11173-s3.xlsx-Suppl_Table2_customGeneSets_gmt-Unnamed_486
Caption: Supplementary Data 2Brain disorders gene sets and genes. Differentially expressed gene lists were mined from the indicated publication or PubMed identifier (PMID)

Genes (7): COQ8B IFNG LMTK2 OR10D3 PCDHA9 RPRM TMEM120B
Column: ncomms11173-s3.xlsx-Suppl_Table2_customGeneSets_gmt-Unnamed_487
Caption: Supplementary Data 2Brain disorders gene sets and genes. Differentially expressed gene lists were mined from the indicated publication or PubMed identifier (PMID)

Genes (7): CACNG2 ERLIN2 GNPTAB IFRD1 MAPKAPK2 NFATC1 OR52B6
Column: ncomms11173-s3.xlsx-Suppl_Table2_customGeneSets_gmt-Unnamed_488
Caption: Supplementary Data 2Brain disorders gene sets and genes. Differentially expressed gene lists were mined from the indicated publication or PubMed identifier (PMID)

Genes (7): GPSM1 IFRD2 JPT1 MMP25 PPDPF RNF187 SERPINA3
Column: ncomms11173-s3.xlsx-Suppl_Table2_customGeneSets_gmt-Unnamed_489
Caption: Supplementary Data 2Brain disorders gene sets and genes. Differentially expressed gene lists were mined from the indicated publication or PubMed identifier (PMID)

Genes (7): CALM3 CCDC163 IGF1R KCNIP4 MTAP SLC7A4 SMCP
Column: ncomms11173-s3.xlsx-Suppl_Table2_customGeneSets_gmt-Unnamed_490
Caption: Supplementary Data 2Brain disorders gene sets and genes. Differentially expressed gene lists were mined from the indicated publication or PubMed identifier (PMID)

Genes (7): CFLAR CRH FAM149A IGFBP5 MRC2 OR4F15 TMEM184C
Column: ncomms11173-s3.xlsx-Suppl_Table2_customGeneSets_gmt-Unnamed_491
Caption: Supplementary Data 2Brain disorders gene sets and genes. Differentially expressed gene lists were mined from the indicated publication or PubMed identifier (PMID)

Genes (7): IGSF6 KCND2 LZTFL1 MPND NUP188 P4HB TAS2R13
Column: ncomms11173-s3.xlsx-Suppl_Table2_customGeneSets_gmt-Unnamed_492
Caption: Supplementary Data 2Brain disorders gene sets and genes. Differentially expressed gene lists were mined from the indicated publication or PubMed identifier (PMID)

Genes (7): ADGRL1 CAD CLSPN IL10RA NRM VAMP2 VN1R2
Column: ncomms11173-s3.xlsx-Suppl_Table2_customGeneSets_gmt-Unnamed_493
Caption: Supplementary Data 2Brain disorders gene sets and genes. Differentially expressed gene lists were mined from the indicated publication or PubMed identifier (PMID)

Genes (7): GATM IL10RB OR9K2 PIK3R2 RTN3 TRIM17 VSIR
Column: ncomms11173-s3.xlsx-Suppl_Table2_customGeneSets_gmt-Unnamed_494
Caption: Supplementary Data 2Brain disorders gene sets and genes. Differentially expressed gene lists were mined from the indicated publication or PubMed identifier (PMID)

Genes (7): BCAN DAD1 ETV4 IL13RA1 IL22 KLHL35 SYP
Column: ncomms11173-s3.xlsx-Suppl_Table2_customGeneSets_gmt-Unnamed_495
Caption: Supplementary Data 2Brain disorders gene sets and genes. Differentially expressed gene lists were mined from the indicated publication or PubMed identifier (PMID)

Genes (7): GALNT2 GPLD1 HYOU1 IL15 MTMR7 OR6T1 VDR
Column: ncomms11173-s3.xlsx-Suppl_Table2_customGeneSets_gmt-Unnamed_496
Caption: Supplementary Data 2Brain disorders gene sets and genes. Differentially expressed gene lists were mined from the indicated publication or PubMed identifier (PMID)

Genes (6): CD63 IL18 IL22 PCMTD1 PTPRM SLC50A1
Column: ncomms11173-s3.xlsx-Suppl_Table2_customGeneSets_gmt-Unnamed_497
Caption: Supplementary Data 2Brain disorders gene sets and genes. Differentially expressed gene lists were mined from the indicated publication or PubMed identifier (PMID)

Genes (7): APOBEC3C CYTH2 FAM161B IL1A NUDT15 PDXP SOD2
Column: ncomms11173-s3.xlsx-Suppl_Table2_customGeneSets_gmt-Unnamed_498
Caption: Supplementary Data 2Brain disorders gene sets and genes. Differentially expressed gene lists were mined from the indicated publication or PubMed identifier (PMID)

Genes (6): CDK10 DPYSL5 EFS IL1R1 MAS1L SMIM29
Column: ncomms11173-s3.xlsx-Suppl_Table2_customGeneSets_gmt-Unnamed_499
Caption: Supplementary Data 2Brain disorders gene sets and genes. Differentially expressed gene lists were mined from the indicated publication or PubMed identifier (PMID)

Genes (6): APLN DUX4 HMGB2 IL1RAPL1 TMEM160 ZNF446
Column: ncomms11173-s3.xlsx-Suppl_Table2_customGeneSets_gmt-Unnamed_500
Caption: Supplementary Data 2Brain disorders gene sets and genes. Differentially expressed gene lists were mined from the indicated publication or PubMed identifier (PMID)

Genes (7): ARPC5 CEP41 DNM1L IL2RG MKI67 RRAS SMARCA2
Column: ncomms11173-s3.xlsx-Suppl_Table2_customGeneSets_gmt-Unnamed_501
Caption: Supplementary Data 2Brain disorders gene sets and genes. Differentially expressed gene lists were mined from the indicated publication or PubMed identifier (PMID)

Genes (6): CLK3 IL6 PLXNC1 SDR16C5 TRIM37 TUBA1A
Column: ncomms11173-s3.xlsx-Suppl_Table2_customGeneSets_gmt-Unnamed_502
Caption: Supplementary Data 2Brain disorders gene sets and genes. Differentially expressed gene lists were mined from the indicated publication or PubMed identifier (PMID)

Genes (6): AVL9 DHX57 HLA-DMB IL6R UNC80 ZFHX3
Column: ncomms11173-s3.xlsx-Suppl_Table2_customGeneSets_gmt-Unnamed_503
Caption: Supplementary Data 2Brain disorders gene sets and genes. Differentially expressed gene lists were mined from the indicated publication or PubMed identifier (PMID)

Genes (7): CALB2 DDX47 GADD45A IL6ST MND1 NASP PHACTR1
Column: ncomms11173-s3.xlsx-Suppl_Table2_customGeneSets_gmt-Unnamed_504
Caption: Supplementary Data 2Brain disorders gene sets and genes. Differentially expressed gene lists were mined from the indicated publication or PubMed identifier (PMID)

Genes (7): CCNT1 CHMP2A EPHA5 IL17RA ILKAP OR4C12 ZNF667
Column: ncomms11173-s3.xlsx-Suppl_Table2_customGeneSets_gmt-Unnamed_505
Caption: Supplementary Data 2Brain disorders gene sets and genes. Differentially expressed gene lists were mined from the indicated publication or PubMed identifier (PMID)

Genes (7): CLCNKA CRIP3 FBLL1 ING3 LDOC1 LY6H ZNF394
Column: ncomms11173-s3.xlsx-Suppl_Table2_customGeneSets_gmt-Unnamed_506
Caption: Supplementary Data 2Brain disorders gene sets and genes. Differentially expressed gene lists were mined from the indicated publication or PubMed identifier (PMID)

Genes (5): ING4 RBMX RNF123 SAV1 ZNF385D
Column: ncomms11173-s3.xlsx-Suppl_Table2_customGeneSets_gmt-Unnamed_507
Caption: Supplementary Data 2Brain disorders gene sets and genes. Differentially expressed gene lists were mined from the indicated publication or PubMed identifier (PMID)

Genes (6): INPP1 KAZALD1 KIF21B SNAP47 TPD52L2 ZNF562
Column: ncomms11173-s3.xlsx-Suppl_Table2_customGeneSets_gmt-Unnamed_508
Caption: Supplementary Data 2Brain disorders gene sets and genes. Differentially expressed gene lists were mined from the indicated publication or PubMed identifier (PMID)

Genes (5): CYB561 INPPL1 LAMA1 RAP1GAP TMEM59L
Column: ncomms11173-s3.xlsx-Suppl_Table2_customGeneSets_gmt-Unnamed_509
Caption: Supplementary Data 2Brain disorders gene sets and genes. Differentially expressed gene lists were mined from the indicated publication or PubMed identifier (PMID)

Genes (5): CKLF CUL2 DLK2 INSIG1 STMN1
Column: ncomms11173-s3.xlsx-Suppl_Table2_customGeneSets_gmt-Unnamed_510
Caption: Supplementary Data 2Brain disorders gene sets and genes. Differentially expressed gene lists were mined from the indicated publication or PubMed identifier (PMID)

Genes (6): DAPK1 HACL1 IFNA14 INSR PCGF5 RCOR2
Column: ncomms11173-s3.xlsx-Suppl_Table2_customGeneSets_gmt-Unnamed_511
Caption: Supplementary Data 2Brain disorders gene sets and genes. Differentially expressed gene lists were mined from the indicated publication or PubMed identifier (PMID)

Genes (6): CISH KLHL27 L1CAM SANBR UQCRC1 VAMP5
Column: ncomms11173-s3.xlsx-Suppl_Table2_customGeneSets_gmt-Unnamed_512
Caption: Supplementary Data 2Brain disorders gene sets and genes. Differentially expressed gene lists were mined from the indicated publication or PubMed identifier (PMID)

Paper: PMC4821887 (part 7 of 8)
